Paper: PMC11479520
Source: Rummagene, which extracts columns of genes from supplementary tables. Genes are given as human symbols even where the study used another organism, and not in the table's order.

Column: medi-103-e39909.nxml-Table_3-Gene
Genes (19): ASXL1, CBL, CEBPA, CSF3R, DDX41, DNMT3A, ETV6, EZH2, GATA2, IDH2, JAK2, NRAS, PHF6, RUNX1, SETBP1, SRSF2, TET2, TP53, U2AF1
